Paper: PMC4119471
Source: Rummagene, which extracts columns of genes from supplementary tables. Genes are given as human symbols even where the study used another organism, and not in the table's order.

Column: 1471-2350-15-85.nxml--Gene
Caption: Thirty-two genes were selected, 26 were retrieved from IPA and **1**  Genes associated to tobacco use disorder selected from Gene2Mesh and IngenuityCHATCHRNA1CHRNA2CHRNA3CHRNA4CHRNA5CHRNA6CHRNA7CHRNA9CHRNA10CHRNB1CHRNB2CHRNB3CHRNB4CHRNDCHRNECHRNGCOMTCYP2A6DDCDRD2GABBR2GABRA2GABRA4NRXN1OPRD1OPRM1OPRK1SIGMAR1SLC6A3SLC6A4TPH1
Genes (32): CHAT, CHRNA1, CHRNA10, CHRNA2, CHRNA3, CHRNA4, CHRNA5, CHRNA6, CHRNA7, CHRNA9, CHRNB1, CHRNB2, CHRNB3, CHRNB4, CHRND, CHRNE, CHRNG, COMT, CYP2A6, DDC, DRD2, GABBR2, GABRA2, GABRA4, NRXN1, OPRD1, OPRK1, OPRM1, SIGMAR1, SLC6A3, SLC6A4, TPH1
